Source: Rummagene, which extracts columns of genes from supplementary tables. Genes are given as human symbols even where the study used another organism, and not in the table's order.

Genes (16): CALR CDK4 TP53 ARHGEF10L MAP2K3 CCNE1 CDKN2A WIF1 PER1 FLCN MYC IRF4 LRP1B GAS7 CDKN1B FARSA
Column: CJP2-7-165-s002.xlsx-GISTIC2_0-Unnamed_8
Caption: publicly available sequencing data included in this study is given in supplementary material, Table **S1**  Table S1. Clinical metadata and sequencing analysis metrics  Click here for additional data file

Paper: PMC7869926
